Source: Rummagene, which extracts columns of genes from supplementary tables. Genes are given as human symbols even where the study used another organism, and not in the table's order.

Genes (33): ANK3, KLC2, NGFR, CPS1, SLC44A2, HSD11B1, DOCK6, PDE4C, TGM6, DIAPH2, FBXW7, HSPB6, GBA3, ZDHHC11, TMPRSS5, AIMP1, PPP1R17, POU5F1, C1QTNF7, TMC8, FAM149A, SELENOS, COL9A1, BOD1L1, CIMAP1D, PLA2G10, CDH4, CLEC2B, TTC22, PCTP, FAAP20, BCOR, DNMBP
Column: supp_gku109_nar-02531-h-2013-File007.pdf-25-Unnamed_0
Caption: Supplementary Data

Paper: PMC3985678
